Paper: PMC9398858
Source: Rummagene, which extracts columns of genes from supplementary tables. Genes are given as human symbols even where the study used another organism, and not in the table's order.

Column: CMMM2022-4004130.nxml--Gene
Caption: probability. Indexing is also commonly used in Geohash encoding algorithms. There are shown in **Table 1**  Differences in the expression of hepatocellular carcinoma-related genesIDO1SLAMOLFMAPOC1KRT81FCGR1BOR2B2CETN1RUNX1DNASE2BIFI30DM
Genes (11): ELANE, WARS1, HAPLN3, CXCL10, EPSTI1, CXCL11, ZNF683, KLK3, GBP5, CD300LF, GBP4

Column: CMMM2022-4004130.nxml--Gene_1
Genes (10): IFI30, OR2B2, RUNX1, CETN1, APOC1, DNASE2B, KRT81, DMPK, SLAMF1, IDO1
